Source: Rummagene, which extracts columns of genes from supplementary tables. Genes are given as human symbols even where the study used another organism, and not in the table's order.

Genes (7): ALDH1A1 PDZK1 BMF NPR3 RARRES2 AKR1B10 ZBTB16
Column: 10020_2025_1073_MOESM4_ESM.docx-0-Primer_name

Paper: PMC11740605
